Paper: PMC6142709
Gene lists read by software from the paper's tables and supplementary files (Rummagene). Names were converted to human gene symbols, whatever the organism studied; row order is not kept.

Column: 12935_2018_Article_629.nxml--Hub_gene
Caption: tended to have higher expression than normal samples for hypomethylation/high-expression hub genes (Additional file **3**)  Validation of the hub genes in TCGA databaseHypomethylation/high-expressionMAD2L1CDC20CCNB1Hypermethylation/low-expressionCCND1ARESR1
Genes (6): AR, CDC20, CCND1, ESR1, MAD2L1, CCNB1
